Paper: PMC6287481
Source: Rummagene, which extracts columns of genes from supplementary tables. Genes are given as human symbols even where the study used another organism, and not in the table's order.

Column: HEP4-2-1513.nxml--Upstream_Regulator
Caption: of chemokines, cytokines, and toll‐like receptors as well as transcriptional regulators of inflammation (Table **2**)  Effects of OCA on Hepatic Gene ExpressionUpstream RegulatorChemokinesCCR2CCL5CCL6CXCL8CXCR4CXCL10CXCL12CytokinesIL1BIL2IL3IL4IL5IL6IL7IL9IL10IL10RAIL11IL11RAIL12 (complex)IL13IL13RA2IL15IL17AIL17CIL17DIL18IL21IL27IL32CSF1CSF2TNFOSMMIFIFN BetaIFNGInflammatory regulatorsNFkB (complex)NFKB1NFKB2NfkB1‐RelANFKBIASTAT1STAT3STAT4STAT5a/bJnkITKAp1NFATC2TLR signalingTLR2TLR3TLR4TLR5TLR7TLR8TLR9MYD88Growth factorsTGFB1VEGFAOxidative stress (response)NOS2CATSOD1NRF1NRF2Metabolism‐relatedPPARAPPARDPPARGPPARGC1APPARGC1BACOX1SREBF1SREBF2FXRINSIG1INSIG2CYP51A1ChREBPINSRCNR1ESRRACAR
Genes (71): ACOX1, CAT, CCL5, CCR2, CNR1, CSF1, CSF2, CXCL10, CXCL12, CXCL8, CXCR4, CYP51A1, ESRRA, IFNG, IL10, IL10RA, IL11, IL11RA, IL13, IL13RA2, IL15, IL17A, IL17C, IL17D, IL18, IL1B, IL2, IL21, IL27, IL3, IL32, IL4, IL5, IL6, IL7, IL9, INSIG1, INSIG2, INSR, ITK, MIF, MYD88, NFATC2, NFKB1, NFKB2, NFKBIA, NOS2, NR1H4, NRF1, OSM, PPARA, PPARD, PPARG, PPARGC1A, PPARGC1B, SOD1, SREBF1, SREBF2, STAT1, STAT3, STAT4, TGFB1, TLR2, TLR3, TLR4, TLR5, TLR7, TLR8, TLR9, TNF, VEGFA
